Gene lists read by software from the paper's tables and supplementary files (Rummagene). Names were converted to human gene symbols, whatever the organism studied; row order is not kept.

Genes (7): C7, C2, C5, C6, C9, C4A, C3
Column: 10554_2022_Article_2623.nxml--Pt
Caption: of all patients with acute myocarditis or possible acute myocarditis are listed in Table **4**  Clinical characteristics of patients with acute myocarditis and possible acute myocarditis after COVID-19 on CMRC1C2C3C4C5C6C7aC8C9

Genes (6): C3, C5, C4A, C9, C2, C6
Column: 10554_2022_Article_2623.pdf-5-Pt

Paper: PMC9097142
